Paper: PMC5764334 (part 2 of 6)
Source: Rummagene, which extracts columns of genes from supplementary tables. Genes are given as human symbols even where the study used another organism, and not in the table's order.

Column: pone.0190950.s002.csv--Unnamed_25
Genes (241): FOXP2, ATP8B2, MYH9, SIK1, SFSWAP, PAX8, SLC25A11, SLC8A3, F13A1, ACVRL1, PLCG2, CNIH3, MT3, YWHAE, TNFSF11, SLC11A1, SLC26A7, ARAP3, PSEN1, PDE6C, ECM1, GRIN2A, IRF2, SKIL, SOX5, LRP6, CDH5, SNX6, NOTCH1, KCNA4, GPM6A, PHPT1, CTNND2, NR6A1, GABRB1, RIMS2, CHRNB2, FGFR3, CDC42EP2, MAPK1, SLC36A2, DSCAML1, YES1, ST8SIA3, SNX31, GATA4, CXXC4, MME, CACNA1A, ARHGAP26, CACNG1, PRKAR1B, HTT, SEMA7A, WNT5B, MYO16, LFNG, CYLD, NPFFR1, ACE, DRD1, ADAM9, MYO3A, GRIK5, SPATA13, NT5M, CFTR, SLC17A5, PNPLA6, IRS1, TACR1, PDE8A, CSF1R, VAV3, PLA2G1B, MAPT, ATG7, DIXDC1, CDH1, DDX5, PRKAR2A, DCC, PPP2CA, ERBB4, INSR, ANXA2, KCNA3, EPHB1, BAIAP2, CLRN1, TCF7L2, APC, KPTN, NPHS1, PDGFRB, INPPL1, CDH23, LRTOMT, CLIC5, PPM1F, SVIL, BMP4, AQP2, TGFB3, TBX3, PLCB2, PDGFB, PTHLH, KCNH6, BDNF, P2RX1, LYN, MCC, PIN1, UPK2, PTPRT, EP300, LIME1, GABRA6, ABL1, IL22, MCF2L, HNF4A, KHDRBS2, NTN1, CCK, CCL19, BLK, EPHB2, NPPC, TWF2, FLT4, PPARD, SOX9, GLDN, PTPRF, ERC2, IRAK2, BICD1, ADORA1, MUSK, ADCY2, CLK3, MYC, SSX2IP, ZNF274, ABCA4, FEZF1, SEMA3A, NPPA, NEUROD2, ADRA1A, PDGFRA, ATP6V1C1, IQGAP2, C1QTNF5, KDR, KCNB2, TEK, PDE10A, PROX1, ADRB2, FGF2, SLC4A4, TIAM1, FOXL1, GJC1, FGFR1, MAP3K1, SPOCK1, ST6GALNAC2, ITPR1, GNB2, EPO, CRABP2, ADAMTS13, CRH, UTRN, CACNA1E, ADGRE2, PLD1, FGF4, BMPR2, KNCN, ACVR1C, RYR3, ADAMTSL2, FOXE3, NHERF1, TULP1, S100A13, EDNRA, DLC1, CCL2, HSD3B7, GABRA4, ATP6V1E2, BCL2, GRIA2, JPH2, G3BP2, KCNQ1, GRM4, ADCY4, DENND1B, VAMP5, DISC1, S100A14, USP2, RASGRF1, GPHN, TNC, CDK5, PLSCR1, CACNB1, PDX1, FZD10, MMP14, KCNMA1, PLSCR2, SLC9D1, CASP8, FABP2, CNN2, EDIL3, CAPZB, PCSK6, PTK2B, DOCK2, FGD4, ALK, RGS16, GPER1, ATP2B2, WWTR1, ACAP2, ADCY8, HS2ST1, KCNK6, ICAM1, MYH11

Column: pone.0190950.s002.csv--Unnamed_26
Genes (240): IL12RB2, JMJD6, ST6GAL1, LPAR1, PTH, SLC26A11, CACNA1C, LAMTOR2, AQP2, ADCY6, IFIH1, HTT, SEMA4F, ESRRB, DPP10, GABRA4, DENND1A, PIK3CD, XCR1, DBH, SAMHD1, EPHB1, BDNF, EPO, ADCY2, WNT5A, PDGFB, ICAM1, LIPG, GNAS, CTNND1, CX3CR1, CHRNA10, PPARG, EDIL3, ACVR1, KL, CLIC6, TRPC6, MKKS, MACF1, AXIN1, FRS2, TGFB3, CSF1R, NECTIN3, GRB2, NR3C1, TRIM27, SMOC1, JPH2, EDNRA, PDX1, TAPT1, BOC, CADM1, KRT19, CBX4, SFRP1, PDGFRA, FSCN2, PDPK1, ID2, GPHN, CD38, DIXDC1, CRIPTO, CYP26B1, CTNNB1, MAG, HS6ST1, PSEN1, AFAP1L2, NKX2-1, MYO5A, ARHGEF10L, KCNQ1, CYP1A1, COL6A1, DAB1, OPCML, ABCG1, CLN8, NRCAM, HDAC3, PSD2, SLC8A3, GBA2, PAX3, COL5A1, TSHZ3, DRD2, APRT, POU4F3, MCC, GRIA1, ESR1, SDC1, GAK, CSRP3, COL22A1, CLSTN2, SEMA7A, CLCA4, RGS14, GRID1, NR2E1, CBX7, ITPR3, LACRT, STK24, HLA-DQB2, SAV1, SULF2, CSF1, RELN, CRB3, ADNP, KCNE1, PTBP1, CNIH3, KCNA2, KCNG3, CDK5R1, KCNA5, HES1, TFRC, NGF, CXCL13, ST3GAL2, BASP1, FBN2, FKBP8, EREG, MYH6, ANGPT4, PNOC, NRAS, NRXN2, FLT3, PDIA3, MBP, ATP6V1C1, MEF2C, CACYBP, FKBP1B, FOXS1, ATP2B2, SHANK1, DDX17, NT5E, TRPA1, CCKAR, DISC1, SCIMP, SMAD7, ADCYAP1R1, NUMB, VDR, EVC, GRIN2A, GRM2, FGF2, IL6, HNF4A, FBLIM1, WDFY1, CHD7, ARRB1, ARID5B, RIPOR2, ABCB9, DRD3, TNF, RALGAPA1, GPLD1, ADAMTS17, IGF1R, FABP3, USH1C, WWTR1, TNFSF12, CDK5RAP2, PALM3, KCNA4, IQGAP1, PDE5A, DGKE, RXRA, LFNG, PROK2, EYA2, ATP6V1B2, SLC9A4, CD36, PTK2B, CACNA1B, MYO16, PLEKHG1, HSPA1A, PLAT, NTRK1, FRZB, ACAN, SLC26A8, CACNG1, MAP1B, NPHP3, SPP1, IRS1, KCNQ4, ANXA1, MCU, TIAM1, TCF7L2, FEZF1, LRTOMT, GRIN1, CACNA1E, CRHBP, ATP10B, ATP9A, LRP6, FABP2, PREX2, PLCB3, ABHD2, ERBB4, KCNA1, RHOG, SLC12A1, FAP, CAMK1D, SYNJ2, NRAP, DNM3, LYN, CCR7, IL6R, RASGRF1

Column: pone.0190950.s002.csv--Unnamed_27
Genes (227): TNR, LOXL2, PCSK6, NPR1, CRHBP, LASP1, TIMM17A, TP63, NUMB, MBNL2, PKD2, SPATA13, PASK, SPTA1, PLB1, TPCN2, MTOR, CSRP3, ATP1B3, VDR, S100A14, PITPNB, KCNA2, CADM2, NCS1, KCNA1, GJA10, MGLL, CDC42EP5, RUNX1, SLC12A1, ATP2B1, NRP2, IFIH1, HCK, PFKM, BMP4, SLC26A8, ITPR3, CD44, CDK5, MAG, KCNMA1, BCL9L, FOXC1, MTTP, MYO18B, RASAL3, GPC1, VEGFA, KCNK6, SLC4A3, MYBPC1, NECTIN1, SOX9, ADM, VEGFB, CACNG4, PREP, NFAM1, PLEKHA1, LYN, NRG1, WNT3, ITPR1, GABRB2, ITGB1, LPAR1, BMP2, FXYD1, GRIA4, FGD5, CHN1, TKFC, INSRR, NR1H2, ABI2, SLA2, GRIN2A, UBE3A, ADCY2, ATP6V1B2, ACACB, SLC24A2, CYP26B1, ADRA1A, GLRB, BRCA2, CCR7, IQGAP3, MDC1, RYK, SRSF9, INPP5J, SLC26A9, DOCK4, BMP7, AXIN1, COL8A1, NEU2, OSGEPL1, MYLK, VAV3, TRPA1, MAPT, USP2, PML, GATA4, CX3CR1, GNAQ, MED1, PPP1R9A, SYNGAP1, VCL, SIGIRR, PLA2G1B, SLC25A11, NHERF1, PCSK7, PSD3, NTRK1, PLD1, BCL11A, CTNND2, STAT5B, STK24, POU4F3, EID1, CDON, KIFC3, ANXA6, MED12L, KCNA6, CNTNAP3, INSR, NDN, HNF1A, SMAD3, TGFB3, TBX2, ATP2B4, F2RL2, SPRY2, NRCAM, DCC, ANGPT1, SLC1A2, HS3ST3B1, CDH8, CTNNB1, FKBP4, PTK2B, DLC1, FRS2, STK4, TEK, MAPKAPK2, SLC24A1, KRAS, GRIK4, JPH2, CRIPTO, COL11A1, TIAM1, FGF2, TGFB1, ERBB2, IL12RB2, ULK1, TPCN1, PLCE1, MAP1B, TBX3, BARX2, STRC, PDGFRA, PAX7, HNRNPDL, NTRK2, KCNJ10, CXCL13, PLA2G4A, NKX3-1, FBXO22, HLA-DOA, BLK, EPHB1, TRPV1, LRP2, NDEL1, TMOD1, PIK3R1, ID2, BMP8A, PLPP3, PDSS2, KCNA3, CDH23, ABHD2, ADORA1, KCNB2, USH1G, AHSG, CCR6, ARHGAP27, NR4A2, CACNA1D, EPHA2, CAMK2A, ACAP1, PDE1B, MYO5A, BARHL2, PDE5A, GRIN3B, GPM6A, KCNH8, DRD1, PDPN, COL5A1, DISC1, PDE3B, ADGRL2, SALL3, CYP7B1, CACNG1, NR2E1

Column: pone.0190950.s002.csv--Unnamed_28
Genes (227): CACNA1C, EDNRA, RBM38, INSR, TEK, DLGAP2, SLC22A4, HLA-DMA, ARHGEF18, ACVR1, GHRL, DLG2, KCNJ1, HNF4A, EPHB1, SEPTIN11, CHRNA2, FOXE3, KCNJ10, KCNA5, ATP10B, LPAR1, MYOCD, RELN, FOXG1, SLC4A8, GLRB, DAG1, HSD17B12, MAP1B, ESR1, WT1, EXT1, IL6, GRIN3B, SCARB1, WNT5A, ILK, CACNG1, RAMP2, CHSY1, ARAP1, ARHGEF7, WNT3A, MYO1E, SPOCK2, ATP6V0E1, GPLD1, RBM25, SLC26A11, VAV3, FGF4, GRM1, PPM1A, PLA1A, NCS1, DRD2, APP, MMP20, NOTCH1, CCL2, EEF2K, SYK, CCL19, PRKAA1, LEF1, PSMB4, CCR2, SLC10A1, KCNQ4, KDR, KCNA3, XCL1, CD5, PIN1, PAX7, CCL21, ATP8B2, CHN1, SCN2A, CDC42, SLC15A5, DOCK4, ZP3, PDPK1, CACNG2, LRP6, CGNL1, STK24, SLA2, AQP1, ST3GAL3, NDEL1, EDN2, ACHE, TGFB1, CXCL13, ADAM2, FXYD3, LFNG, PDLIM5, PKD2, PTK2B, NOD2, MYO1D, GABRB2, GLI3, CACNA2D1, LIPG, COL20A1, TP63, HLA-DQB2, TNIK, CACNG4, ARRB2, TACR1, AKAP7, SLC19A2, LAMA1, MYO15A, CALCR, PLEK2, FAT1, CELSR1, PCSK1, PPARG, PROX1, BCL6, ACAN, SYNJ2, F2RL3, NR2C2, KCNIP1, PANX1, DOCK10, EFNA2, BBS1, ADORA1, NCKAP1L, NRXN1, ATP2C2, CEBPA, IGF1, RAF1, NHERF1, HNRNPH1, JAK2, FGF2, P2RX6, COL1A2, PDGFRA, OXTR, BCL11A, NCOR2, HNF1A, TMPRSS5, ATP11A, KCNA4, SALL3, BMP4, MPPE1, ADCY8, FGR, CCL5, NTN1, PSEN1, RIC8A, PLD2, CDH23, ACVR1C, KIFC3, ITPR3, SMAD3, CREBBP, NTN3, CALCRL, TGFB3, BMP7, TRPC6, PKHD1, PEX13, TNC, GRIN2C, SEMA5A, GABRR2, JAG1, NTRK1, MMP14, ATN1, RP1L1, DNPH1, CLSTN2, NECTIN2, SLC8A3, CACNB1, FOXE1, HOMER2, IFIH1, DIXDC1, MAPK10, FAP, ATP6V1F, RNF31, SEMA3A, NFKBIB, TBX3, IDO1, CGREF1, SDC1, HELT, MNDA, PLCH2, PLA2G4A, HCK, OPRM1, KCNQ1, ADGRV1, MAPK3, NGF, SOX5, KCNA6, KATNA1, ANTXR1, MT1G, CTNNA1, BMP6, JPH2

Column: pone.0190950.s002.csv--Unnamed_29
Genes (234): RORB, HLA-DOA, OVOL2, SDC4, SLCO1C1, BMP4, BRCA2, VANGL2, KNDC1, DNAJA3, INSR, ARAP1, PLEKHA1, DCN, GNG2, CACNA1G, PDGFRB, SOX9, CD19, DRD2, POU3F3, NECTIN3, ESR1, VHL, SEPTIN7, HCN1, CYP19A1, WNT3A, SLA2, GOT2, SHISA9, ANO1, PKD2, MAP1B, KISS1R, KCNMA1, SLC4A10, SRGN, CCL21, KCNK10, ATP8B3, DCC, ANO7, ADA, ACHE, HYAL2, NSRP1, CXADR, SLC26A1, LRP8, DTNBP1, ADORA2A, TNR, TSHZ3, BIN1, TGFBR3, PLB1, NGF, FGF2, PLCH1, JUNB, SMAD3, COL5A1, UTRN, VEGFB, CLIC5, DSPP, PIN1, SELENOP, CHRM2, BICD1, FARP1, SLC39A13, TRIM27, GRIK2, TEK, JAG1, GLP1R, ITGB1, TSC1, RB1, CBX4, FN1, KLHL3, SLC8A3, TRPM2, SMPD2, NEU2, JPH2, GPHN, SLC24A2, CDK5R1, ANXA1, PIGK, GRIA4, AMIGO1, CACNA1A, ARRB1, CBLB, GRM4, SLC34A1, F2RL2, KCNA1, KCNA5, PDE4A, TIAM1, GAL3ST3, NLGN2, CACNA1C, GRIN2A, CDC42EP4, NR2E1, UBE3A, SFRP4, MYO18B, ATP8B2, RXRA, LIMK1, CDH2, FGR, MMP16, ARHGEF17, SIAH1, ARC, BCL9L, PDCD6IP, DLG4, MAP2K2, TXNIP, CACNA1D, PLSCR4, HLA-DRA, CCBE1, SOX6, S1PR1, PMP22, JPH3, KCNB2, DENND1C, HOMER1, DAXX, OXTR, SVBP, ADCY1, PTGS2, EPHB1, TP63, IGF2R, FGFR1, GPR6, LYN, SLC10A2, PPARG, TACC3, IRAK3, MYH13, CWC22, VDR, TCF7L2, CACNB1, FCER2, KCNS1, PIAS1, GRM3, KCNA2, TWF2, ATP2A2, ZNF358, ATP2B1, COL23A1, PYGM, LGMN, S100A14, PAK1, EFNA2, HBB, XRCC4, BOC, EP300, AIF1, SYK, CACNG4, KCNQ1, ARHGAP33, PROX1, IL6, ALB, CDH23, ARHGEF3, GAS2L1, CCKAR, WNK2, ANK3, ADCY2, EPHB3, DBH, RP1, FGF4, SYNDIG1, MLLT11, CCM2, GPLD1, EPHX2, IL1B, TNC, ADRA1A, PATJ, MACF1, PKP4, EFNB2, IQCJ-SCHIP1, LUC7L, EDN2, FXYD1, SYNE1, CXCL13, ILK, MSTN, GNA13, CALCR, ACAN, CA2, PGF, CREB1, PLD1, PDGFRA, MYH9, EPO, TBC1D2, PRSS35, JCAD, CRIPTO, MYPN, PGR

Column: pone.0190950.s002.csv--Unnamed_30
Genes (229): MAPK7, FHL3, ATP9A, CHRNA4, CACNG2, SYNJ1, KCNG3, PRKAR2B, NDEL1, COLQ, RASGRF2, ARHGEF28, BMPER, MME, ADCY1, VEGFB, ACSL5, VANGL2, CCL21, GLI2, GAS7, GABRA6, FGF2, EFNB2, RDH12, GATA4, SEPTIN11, ATP6V0E1, CHD7, ARAP3, SMAD7, NR2E3, DRD4, TERF2, PREX1, NR2E1, IRS1, CACNG1, FOXO3, CDH3, MTTP, CRHBP, THY1, PLCD3, COL5A1, KNDC1, ERC2, PLEK2, ITGB6, ITPR1, OPRM1, CSRNP1, IL10, SOX6, SRF, CSF1R, EP300, PTGS2, MYOD1, CXCL13, KCNK1, LYN, SLC8A3, NGF, BDKRB1, ORM1, PDGFB, GRHL3, GNAI2, MYO7B, RNF10, TP63, PCDH15, CACNA1D, MYLK3, LRP8, CDON, IL4R, LNX2, PDGFRB, KCNB2, HNRNPF, ATP1A3, GABRB1, GRIN3A, CRB1, GHRL, FBLIM1, PALLD, LAD1, PKD1L2, SYNJ2, TNC, PDX1, GRIN2C, JUNB, NRCAM, LGALS1, RELL2, NTRK3, BSND, SMAD3, RUFY3, MRGPRX1, BCAR1, AXIN1, TBX3, BBS2, PASK, CD79A, AGRN, PLA1A, KCNC3, VDR, CSF1, FGF4, FXYD3, PITPNA, TMEM38B, RFTN1, NRAS, GRID1, TRIM27, SLC26A3, CDK5R1, RORB, CHN1, SLC25A11, RGS20, DCC, EPS8, PAX7, ST3GAL4, PTPRC, ACOT8, BLK, SULF1, TCF7L2, SNCAIP, GAS6, ADORA1, CHERP, MAPT, FES, KCNA4, PPP1R9B, FRS2, ADCY7, TBL1XR1, KCNA6, CDH1, ILK, MMP14, CPE, TAP2, SYNGAP1, NALCN, EFNB3, MAPK10, ANO3, VAV1, HDAC5, BARHL2, PKD2, JAG2, HLA-DMA, COL13A1, GDI2, SOX9, CSGALNACT2, ICAM1, THSD4, VEGFA, CAMK1D, SNX25, PDGFRA, CLIC4, PDE4B, PCDHB4, IMMP2L, SSTR1, BMP6, CBLC, MYOG, RNF31, SPARC, MYO15A, TGFBR3, KIF26B, NTRK2, SKIL, GRIA1, HTR2A, INSRR, PTK2B, TRPV1, CREB1, DLC1, BMP7, OXTR, POU3F2, PPARG, MS4A2, GREM1, S1PR1, SRPK1, GLP1R, RHOJ, CHRDL2, RB1, DOCK4, ATP6V1G1, WT1, LPAR1, VAV3, SCARB1, JPH2, CPEB2, ASS1, GPLD1, PIN1, DCN, PROX1, EDN2, EVC, ITPR3, SPRY2, BBS4, SDC1

Column: pone.0190950.s002.csv--Unnamed_31
Genes (221): SPP1, ARHGAP15, TRPM3, CCR7, BTRC, ACVR1, CDON, PDGFRA, LAT2, TRPA1, CDHR1, IL10, EVL, GATA4, LYN, TRIM27, CHRM3, RELN, DCN, TGFB3, GABRA5, VCL, CD209, BNIP3, MAMSTR, ATP8B3, TBX3, PANX1, NOD2, PDGFB, CHD7, ATP5F1B, F2RL2, SGMS2, FLT4, RAPGEF4, XYLT1, EDN2, AHI1, SLC26A7, HNF1A, CSF1, MAP3K7, ATP8B1, JPH2, FOXE3, SLC12A1, CBFA2T2, HOPX, CHERP, KCNG3, DISC1, SLC3A2, MMP13, PTK2B, FGFRL1, GABRB1, PCDH7, MMP14, WNT10B, APP, SRSF10, MYOCD, HLA-DRA, NRXN2, SRSF4, ABCB9, PPARD, RASGRF2, MYLK, PLA2G1B, PDE1C, ARRB1, PDE7A, KCNA2, KCNN3, LCK, PLEKHA1, CNTF, ERCC6, RELL2, NR2E3, CHST12, CEBPB, SYNGAP1, DLG2, ACTC1, LUC7L, CDK5, APBB1IP, VEGFA, KLK8, REPS1, HTRA1, KCNH7, NKX2-2, GPNMB, PIN1, ITPR3, JAG2, ESR1, MYO7A, GRIN2D, DLC1, FES, RCAN1, WNK2, SRF, KCNA4, CDH1, ARHGEF11, ACAN, CLN3, ADCY1, CLIC4, JPH4, FGD4, PCDHB5, ADD1, ITGAV, KCNK6, TBK1, FGF4, COL8A1, RYK, SLC1A2, RALGAPA1, BOC, ATP1B3, KCNB1, KCNA3, WNT3A, SEPTIN12, BMP4, PGR, ACOX2, SMPD2, LRRC4C, UACA, ABCA7, F2RL1, HNF4A, KCNQ4, OGDH, SEMA4D, FOXC2, ERBB2, KCNA5, GHSR, PDGFRB, ACVRL1, IL6, MYO1D, ARHGAP10, KRT19, NTRK1, GSC, HDAC3, NRXN1, GRIA4, VEGFC, STK4, CNGA4, SLC4A8, HCN1, MYH11, ADRA1A, EDNRA, GLI3, NFIB, MYL7, LONP1, PIK3C2A, THY1, LRP5, DIAPH1, GLRB, OXTR, HLA-DMB, DOCK1, ANXA2, HTR2B, ADAM9, CACNG2, GRIN2C, IGF1R, TRIO, OPRM1, CDK5R1, KDR, IQCJ-SCHIP1, NEDD4, TWIST1, DRD4, ADGRA2, ABR, DLG4, KITLG, CLCNKB, NHERF1, FFAR1, SLC26A9, GNA13, RNF6, TMPRSS3, RAB8B, C8A, ADNP, SEPTIN5, CALCR, SLC12A9, ABL1, STX2, FEZF2, TCF7L1, GFAP, TIAM2, YBX3, ORM2, RHBG, SMAD3

Column: pone.0190950.s002.csv--Unnamed_32
Genes (216): TMOD1, OVOL2, CDK5, LRP6, LPAR1, CACNG8, ANXA1, GRIA4, PLD2, NFASC, NCS1, LYN, ERC1, PLSCR3, ADGRA2, CADM1, COL27A1, TRPV5, TCF7L2, CTNND2, NFKBIA, FGD4, ATP1A3, VDR, TP63, GRIN2A, NCOR2, VAV3, MTSS1, TNFRSF12A, WNK2, BCL6, TYMS, E2F1, PTK2B, PRKD1, PTGS2, ADRA1A, FFAR4, TFAP2A, BAG5, BCAR1, PDE8A, APBB2, CACNA1C, TBX3, ILK, CDH2, KCNQ1, GATA6, FLT4, ADRA1B, CLSTN2, FOXD3, EP300, LAMA1, ANO1, CREB1, TBC1D14, PTN, EDNRA, PLXNB1, PIK3CD, TTYH3, NTRK1, DLG2, PLCXD2, KCNA5, GAD2, SRSF12, PTCH1, TAPBP, GRB2, PDGFRB, S1PR1, PLA2G1B, GRIK2, SMAD7, HTR2A, MCF2L, HDAC1, F3, SLC7A2, ANXA6, ZNF423, GJC1, DPYSL3, FGF20, TWIST1, MAP3K13, P2RX1, PDE8B, RARB, PDE1C, NECTIN3, SLC26A6, SOX6, LASP1, RBL2, GHRHR, ARAP3, GABRA4, OPRM1, MYOG, CCL2, RGS14, P2RX7, CA9, DRD2, PRKAA1, PLD1, UBE3A, ARHGAP35, GRIK4, ITPR1, KCNN3, AGRN, TGFB2, KCNF1, CHST4, ITM2C, TRPC4, NRXN1, PROX1, COL4A3, FOXB1, ACSS1, CASP8, GABRA5, LRP2, BMP2, TIPARP, ANO4, KCNA1, TGFBR3, KCNJ1, CHD7, CACNA1D, PTBP1, TAP2, ITGB1, CHERP, OSMR, EPHB4, NECTIN1, GPR6, SMAD3, CLIC5, COLQ, MYO18B, APTX, ABI2, CREBBP, ZAN, DLC1, CACNA1H, GABRA6, STK24, CPT1A, BMP7, USH1G, AGTR1, ADAM7, ROR1, GPLD1, GIMAP5, EPHA5, PPARD, GLP1R, CNTN2, INSRR, COL5A3, PRKCQ, HLA-DMA, ADM, PRUNE1, TPSAB1, PEX2, CSF1, GRM1, SPRY2, LIMK1, TIAM1, SLC1A3, NFKBIE, FARP1, CRIPTO, HNRNPF, RASGRF1, AXIN2, CHRNB2, NDST1, OGDH, NEDD4, TEK, SCN9A, PLSCR1, MAK, RNF6, MYO9A, CXADR, BDKRB1, EEF2K, NID1, TRPC6, ACAN, MUSK, SERPINA3, UCN3, SRPK2, TRIM27, EOMES, NLGN2, PLA2G4A, CHRNA4, RELN

Column: pone.0190950.s002.csv--Unnamed_33
Genes (219): JPH4, GHRH, SMURF2, CCR5, INHBA, CXCL12, CACNG3, S1PR1, PDX1, FGFR1, EIF4A3, CDON, AXIN1, C5, PLEKHG5, CDH3, TGFB2, HDAC3, SNTA1, NLGN2, SERPINF2, STRC, CD226, CDH23, PDE1C, MCC, TNN, SHISA9, TGFB1, CALCR, SLC43A2, HLA-DMB, COL4A4, NDEL1, OXT, MAP3K5, EDNRA, ABL2, AXIN2, TGFBR3, PLSCR2, NKX2-5, HDAC2, PTK2, SMPD2, ATP2B4, SKIL, THY1, USH1G, CLN8, CLSTN1, PGRMC2, RASGRF2, BCL11A, TBK1, FOXD2, PLEKHG1, FLT4, CCR1, LRFN2, TTN, GFAP, ATP2B1, DIXDC1, PCTP, KCNJ10, LYN, TSC1, LRRC4B, NETO1, COL8A1, PCSK6, JAZF1, CLIC6, GPR55, NF1, NPY5R, GAS2L1, ACSL5, IBTK, ARHGAP8, CLRN1, KCNA2, ITPR1, PTPRO, SMAD3, FOXO3, KNDC1, NR4A2, TBC1D10A, PLCB4, HLA-DPA1, INSR, ARAP1, CACNA1D, CBL, BCR, ADGRV1, MMP14, AFAP1, RHOD, SOX9, GNAS, BDKRB1, RXRA, KCNS1, SOX6, HAS2, RTN4R, GRIN2D, KCNB2, ANTXR1, ATP1A4, HCN3, GLP1R, KCNAB2, LIMK1, TBX3, BMP8A, ADCY2, PKD2, CACNG2, ADGRF5, MYO1D, RGS14, KCNK6, SLC26A8, GRIN3A, COL17A1, MYOG, COL4A3, BAIAP2L2, DCLK1, ABCB9, WNT3, CYTL1, ATG7, ADAMTS19, KCNA1, AXL, ESR1, ABCB11, ACVR1, PKP4, CACNG6, FGF2, CREBBP, GNG12, TULP1, MIB1, ADCY1, NKX3-1, GLG1, SRSF7, KCNK16, GPIHBP1, CXCL13, ROBO3, EOMES, A4GALT, DHRS2, KCNA6, KCNMA1, CNGA3, PTGS2, PLXNA2, MUSK, ATP6V1E2, ARAP3, PDLIM7, GRIA2, WNT5A, ASPH, PDE1B, RCAN1, PTK2B, EFHD2, SCARB1, APP, MYO7A, F12, ATP8B1, SYNE1, PLA2G5, ABI1, NTRK1, NPR1, SULF2, KCNMB4, BMP4, CSF1, RAMP2, GABRB3, EGR3, NID1, PAX8, CLIC4, CDH7, CRHBP, PER3, MED1, HTRA3, SUFU, CASP3, DOCK4, TUBB, ATP2A2, PRKCD, SLC9B1, ARHGEF7, RBM15B, CACNA1C, EPHA5, TRPV2, CNKSR3, CCM2, ANO2, MYH6, AAMP

Column: pone.0190950.s002.csv--Unnamed_34
Genes (215): NHERF1, USH1C, ABCG2, ZBTB18, GRB2, FOXP2, RIGI, ADD2, NDEL1, SOX8, GAN, RARB, DKK1, CACNG2, CTHRC1, PRKAR1A, GABRR3, CHD7, BHLHA15, STMN2, ACVRL1, IMMP2L, WNT3A, HTR2A, CACNB1, RAF1, NDRG1, NRCAM, APBB1IP, EPHB4, EMX2, A4GALT, C3AR1, BSND, JAML, NTRK2, ECE1, SEMA7A, FGD5, PIK3CD, GFAP, SLC9A8, AXIN1, CADM1, LTBP1, FOXO3, BASP1, PLXNA2, ATM, ENPP3, GABRB3, CYP1A1, IL10, ADCY3, PDGFRB, DUSP10, MAPT, MXD4, WNK2, TRPC1, ADORA3, ITPR3, RGS11, MAPK1, ATP6V1G1, TWIST1, ALK, JPH4, G3BP2, SLC25A17, GAP43, CRHR1, KITLG, RRM1, AGAP3, MYH6, CACNG1, CACNG8, ANAPC2, PRKCI, STK25, GRHL3, DLG1, NKX2-2, RBM38, JPH2, NPPC, CYP8B1, PLCB4, KCNK1, RASGRP2, BMP2, DYNLL2, NPHP3, ACVR2B, SHANK1, ARHGEF39, SYNJ2, MBP, TNC, LEF1, JMJD6, TEK, PTK2B, AKR1C4, DOCK2, TGFBR3, PDPN, EDN2, CREB1, HOPX, SLC4A11, GRIA1, PPARG, CACNA1D, MAP1B, CHERP, SRC, EPO, BMP7, CHRNA2, DLC1, ADGRD1, KIF26B, AGT, PANX1, NLGN2, TRPC3, GLRB, CALCR, SYNGAP1, B3GALT6, AHI1, PRKAR2A, COL4A4, RTKN, FOXC2, JUN, COL9A1, BAK1, CLK1, NRXN1, KCNA4, MYO7A, DMC1, DTNBP1, FGR, INSRR, KRAS, OPRM1, TGFB2, GRIN1, CHRDL2, CLCNKB, MMP13, FUT2, CDHR3, ARHGAP10, IL1RN, CMKLR1, PKD2, ATP12A, PPP1R9A, HTR2B, MCOLN1, VNN1, GRM2, EPHA5, ACTC1, ZNF358, KCNQ5, TCF7L2, DGUOK, PCDH12, ITGB1, WNT1, ASS1, ADNP, CNTN2, NGF, FZD2, NFKBIA, TNFSF11, CAV2, PITPNM1, SMAD7, PCDHB10, HHIP, SLC26A9, PRKCQ, PIP5K1C, FOXB1, GPR55, ARAP3, NR3C2, ABL2, GRIN3A, IL6, ACVR1, TCAP, PDE1B, WIPI1, HOXA11, ITGA6, STRC, TESK2, PAX8, GAS2L2, IQGAP2, PLA2G1B, STAT5A, SLC8A3, SLCO2A1, ADGRV1, TAPBP

Column: pone.0190950.s002.csv--Unnamed_35
Genes (217): APOL2, TRPC4, MYOD1, SCARB1, SHANK2, TGFB3, SPATA13, WNK2, NGF, EDNRA, VDR, MAP2K5, ATP5F1B, DLC1, LGR4, ADCY1, OPRD1, TIAM1, PPARD, OXT, PRKAG1, CACNB1, PTPRS, SOS1, VEGFB, FBXO22, TFAP2A, CEP290, KCNJ15, MYO5C, TMEM38B, CRHR1, SERPINE2, CREB1, SNTG2, PCDHGA1, GREM1, ADCY4, TBC1D24, FAM3B, CGREF1, APP, DEPTOR, NHERF1, EP300, MUSK, FXN, DAB1, FGFR1, FFAR1, TCF15, ARHGAP15, CD226, CACNG3, ST8SIA5, TNFRSF12A, BMP7, AZU1, ARRB2, ATP6V1E2, FUT2, ARHGEF18, STRA8, ACVR1, TNFSF11, CCKAR, ENG, PLA2G4A, TUBB4A, CGN, KCNA6, COL17A1, CACNA1C, PDE1C, AMPH, NAGLU, AURKA, PRKAR1A, PTPN22, CHRNA2, C1QL3, ERBB2, ADAMTS7, NTRK1, HLA-DPA1, FHL2, ATP2A1, PTK2B, FZD2, LRRC4C, CCL21, TXK, CACNA1I, F2RL1, MYLK3, SPRY4, EFEMP1, BAG6, GABRB1, CXCL12, PPP2CA, ATP6V1B2, USH1G, NRXN1, ADGRB3, GFI1, TYMS, MAPK3, TEK, SLC4A1, AIF1, ARAP3, PALM, NR2F6, BLK, CDH2, SIK1, ADNP, NTRK3, CCKBR, CRB3, CYP26B1, COL13A1, CER1, SPRY2, STMN2, GABRG2, SYK, BMPR2, SLCO1B3, TNS3, KCNA3, PDGFRB, DES, CSNK1G2, CACNG4, RBM24, HOXA9, P2RX7, CSF1R, CDON, HTR2A, YAP1, KCTD12, SMAD3, NOD2, SIKE1, KCNS1, TSC1, NFIB, LRP6, IQGAP1, HLA-DOB, SMAD1, CDH5, PDE3B, PPP1R9B, EFNA5, DRD4, GSDME, LIMK1, SHC2, KCNQ4, IGF2R, TIPARP, AGER, TIA1, EGR3, MAPK14, ATP2A3, ADRA1A, LUM, MYO1C, BARX2, INSR, MCF2L2, TBX3, CCL19, PCSK6, CHRNA4, TTYH3, RXRB, ABCG1, PCDH15, ZNF358, PPP1R9A, GRIN3A, SLC7A7, FOXP2, CDH15, GNA13, PIP4K2A, KCNA5, ACVRL1, ADORA1, CANX, KDR, FHL3, DOCK1, SLC26A1, CNP, KRT4, NLGN2, CACNA2D2, SLC39A12, MYOG, KCNG4, RUFY3, SLC26A7, KITLG, NKX2-1, NKX3-1, NDST2, PTK2, LYN, CHI3L1, SLC1A3

Column: pone.0190950.s002.csv--Unnamed_36
Genes (208): FOXC2, SMAD7, OSR1, FOXL2, DDX17, AXIN1, NECTIN1, PLEKHG2, CTNND2, RCAN1, AXIN2, PIK3CD, TYRO3, FRZB, RAF1, IL6, CXCL13, LHCGR, FBXO22, TAC1, GUCY1A1, JPH1, NOD2, AHI1, OPRM1, PLPP3, PLXNB1, BEST3, FGF2, PTK6, OCLN, ARHGEF17, EDN1, FGF4, NEDD4, WNT3, TNFRSF12A, NAGLU, PLA2G4A, ANO2, GABRA6, SDC4, NCS1, ST8SIA5, TIA1, LRP2, SOX9, MT1G, PCNT, CRIM1, FOXN4, FUT3, SLC27A2, NKX2-2, FOXP2, LTF, PKD2, PGM5, FOXE3, PIK3R1, TCF7L2, PPP3CA, C6orf15, TLR3, ANTXR1, VANGL2, ADCY6, TACC2, TEK, SEMA4D, HTR2B, WIPI2, DRD4, KCNS2, TWIST1, BBS1, CACNB1, DBNL, MYO1B, IL6R, PDGFRB, TRPC4, ADRB2, GABRR2, HOMER2, NID2, NPHS1, GPM6A, MYO5C, TNF, TRPV2, MEF2A, ARHGAP8, PIK3CA, AAAS, GLP1R, MMP25, CSF1, SIK1, KCNQ1, PRKCD, FKBP4, EFEMP1, PPARGC1A, ENPP1, PTPN22, TLE1, SEPTIN12, SNTA1, RAMP2, BMP7, STMN3, ADAM8, LPAR1, PNPLA8, PRKAB2, NR2E1, SLC26A8, C5, CLK1, HS3ST5, TXK, PRKAA2, SMAD3, FBN1, ABCG2, TBC1D20, KCNJ10, SHANK3, DBH, MICU1, NR1D2, ATP1A3, RGS14, NPPC, ARAP1, PICK1, CACNG3, KCNK1, DICER1, WNT5A, WNT4, RFNG, HCN1, ADGRG1, ATP11A, FLOT1, KCNA1, TNC, KCNMA1, ZC3H12D, CBX8, ONECUT1, KIDINS220, CRHBP, ABCG5, ATP2B4, MYOG, CNTNAP1, STK24, CASP8, AZU1, SPATA13, NR3C2, GRIN3A, ACVRL1, CHRNA4, KCNA5, LHFPL5, CRHR1, STMN2, ARHGEF7, ADRA1A, LRP6, AFDN, CRK, INHBA, PDGFB, ACAN, KCNB1, CD209, BCAR3, TSC1, CACNA1C, CLK3, SLC47A1, CACNB3, ADORA1, ARHGAP1, ADGRV1, MSR1, EDN2, GRB14, TGFB2, ADCY1, MYO3A, BDKRB1, MAPK8IP3, RALBP1, STAT3, CSF1R, PLCB4, CDH23, CNTF, GPR55, KCNG3, FXYD3, MYPN

Column: pone.0190950.s002.csv--Unnamed_37
Genes (213): CXADR, ATP8A1, TBL3, PLCB3, APCS, PTPRJ, NECTIN3, FGF20, FGFR2, CBL, NOCT, PGM5, GPIHBP1, KCNJ1, KCNA1, CDK1, RAP2B, SSH1, ARHGAP29, DIXDC1, ABCB1, ADORA2A, HLA-DOB, KCNJ15, CD52, S1PR1, A2M, CATSPER1, PANX1, SPATA13, FRZB, TBC1D22B, TIPARP, GRAP2, NPY, DMC1, WNT5A, TNC, MEGF10, CCN1, CSF1R, PDGFRB, VAV1, FGFRL1, ATP1A4, TESK2, GRIK2, INHBA, OXTR, BMP2, STMN3, ACTG1, SLC26A1, ATP6V1B2, STRAP, SCUBE3, SEPTIN9, FAP, SCUBE1, NDST3, GSDME, VCL, SNRNP70, PIWIL1, MMP13, RXRB, TSPO, BIN1, SOD1, COL1A1, ABCA8, TMEM38B, DICER1, GUCY1B1, CCNY, ITGB1, ANO7, STAT5B, GABRR2, CCR5, GRIN3A, PDE1C, CLCC1, HOMER3, CELA2A, PLCZ1, ULK1, PLA2G4A, CUL5, ARID5B, LPP, CPT1A, KCNMB1, ILK, SERPINE2, EDNRA, BLK, GABRR3, CNTN2, XYLT1, DLG4, CSRP3, RFNG, SMURF2, LHFPL5, IRF2, PCNT, ABO, PTK6, KCTD8, ITGB3, PCDH15, SALL1, LAMA2, SHANK3, EDN2, COL16A1, JPH4, KCNB2, ADAMTS12, SULF2, NR2C2, TGFB2, TGFB3, APOC4, EEF2K, MEF2C, DRD2, KCNF1, WNT16, GPC1, HES1, CCL26, HACD3, EPHA4, TSSK2, LMNA, ADAM12, COMT, SLC22A8, FADD, PRKCD, SLC30A8, HLA-DMA, HYAL1, FSHR, MYH9, CAV3, CACNA2D4, KCNA2, F2R, RGS10, ASS1, ZFPM1, ACVR1, LRP6, ROS1, MSTN, ARC, ACVRL1, ARHGAP8, ECE1, NRARP, IL6, LEF1, TRPM3, HLA-DQB2, RP1, DOCK4, ATP4A, TRPC4, HIP1, BRCA2, PDGFRA, DDR1, OXT, BHLHE22, PDGFB, NOTCH1, RCAN1, ANAPC2, ANGPT4, C5, MS4A2, CD34, JUNB, PLXND1, ADGRG3, PEX13, CACHD1, ARHGEF40, SYNGAP1, WNT3, CXCL12, FOXC2, AIF1, PRKAA2, ZBTB18, KCNK6, PLCB2, EPO, FRAS1, SLC17A1, BDKRB1, VIL1, AKR1D1, ADRA2A, RORB, CACNG2, LRFN2, HTRA3, ZNF622, SLC1A3

Column: pone.0190950.s002.csv--Unnamed_38
Genes (206): GRIK1, RANGAP1, ADAM23, PKD2, GABRB3, SVIL, SOD1, SPRY2, MAP3K7, MT3, PRDX2, PVR, FOXO3, FXN, COMP, PLCB2, CTRC, MFNG, RCAN1, FFAR1, HYAL2, EGF, BMP7, PDGFB, CCKAR, SSH1, ZHX2, ITGB1, SIK1, ANO5, CRHR1, SLC30A1, EGR1, CAPN3, LTBP1, ADORA3, SYNPO, DBN1, CASP8, RAPGEF4, MYO3A, NRIP1, KCNK5, PTK2B, DMC1, DAGLA, SDC4, MTOR, FKBP1B, EDNRA, ERBB2, TAC1, RNF6, IRAK3, ABI2, HCN1, GRIA2, PLCE1, PDGFRB, EXTL2, CAB39, MON2, HNF1A, CCN1, MED1, CSF1R, NKX2-1, SCN9A, EP300, CAV3, ILK, RBM38, AGRN, ESR1, PDE1C, PPARG, PLA2G1B, CAMK1D, HOXA7, AMFR, TBC1D4, EPHX2, AQP2, PTPN22, SRF, CALCRL, FOXD4L1, COL17A1, CACNG7, SLC15A3, MFAP2, SHANK2, C5, GRIN3A, HYAL1, DRD5, KCNA4, DPP4, SLC27A6, STRA8, PLCB4, ATP2B4, CTSB, LEF1, ANAPC2, SLC4A2, RAP2B, MMP14, GALP, CACNG3, DDR1, CACNA1D, DRD2, CEBPA, SNX20, CALM2, ARAP3, CDON, TRPC4, KIF13B, DIXDC1, MERTK, HOXA13, STAT1, ABCC11, GPR55, RPS2, HPCA, MMP27, ATP2B1, MAP3K14, ARHGEF3, HCK, XIRP1, HOMER2, CXADR, DIAPH1, PPARA, NLGN2, IDUA, CHRM5, NOTCH1, ULK1, KCTD16, UCN2, MTMR2, DLX2, FGD4, SLC17A5, DRD1, THY1, TFAP2A, APOL3, OPRM1, JAK2, CHERP, ATOH1, SKOR1, BHLHE41, SNTA1, PIN1, SLC27A5, SEMA3A, KPTN, FGFRL1, CALCR, GABRG2, NOD2, TGFBR3, KCNJ13, GRM5, BSND, ABO, RBM4, NR2F6, ERMN, BCL6, CLK3, TBX5, DTNBP1, KCNH5, NBL1, KDR, MYO1E, MMP13, CACNA1C, ATP12A, NRP2, KCNQ1, ARHGEF10L, CDK6, EMILIN2, DLG4, GMIP, RDX, KCNIP4, APOA1, VCL, PRKAR1A, SAV1, PDGFRA, PCYOX1, IL1A, HDAC7, CHRM1, MAPK14

Column: pone.0190950.s002.csv--Unnamed_39
Genes (210): SEMA3A, ITGA1, ENPP7, ARHGEF28, PDSS1, CADM3, SPRY2, ABI1, CSF1, IQGAP1, MAP3K1, DRD1, ALB, SULF1, KITLG, F3, ABCA8, F5, KCNK16, F11, ILK, KCNN3, ERRFI1, MBP, THY1, COL17A1, CLN8, MICAL1, NOTCH1, NFIB, WNT2B, KL, GHRHR, PDE1B, SNTA1, PEX5, PDE4B, ALDH5A1, MAP3K4, PEAR1, RBP4, WNT3A, TXK, ARHGAP15, NFKB1, CCR5, ERMP1, CGA, STRA8, GRAP2, REST, ATP2A3, IGF2R, HOXA7, PDGFRB, HLA-DQB2, ACER2, MED1, LHX9, DRD4, BBC3, DPYSL3, BEST3, ATP4B, TRPV2, BTRC, ROR1, RUFY3, CACNB1, TSHZ3, BCL11A, PLA2G1B, SULT2A1, TYMS, CYP4F12, PLEKHA5, ZNRF2, IL1B, PSEN1, PPARG, CER1, ARC, SHANK3, GRIK1, APC2, SLC12A9, SMOC1, TWF2, TNFSF11, SERPINE2, PLEK2, MAFA, ALDH1A1, DYNLL2, BTG1, ADORA1, KCNA6, CCL5, ALOX12, GPR55, ROR2, SLC6A1, MFNG, PLXNA2, PAK1, ITPR3, CACNA1C, TRPC4, COL6A1, NPR2, CCKBR, GPHN, CALM2, PRKCZ, FXYD3, HTR2A, BBS4, BMP2, SAAL1, PITPNB, CREB1, HTT, KRT19, HCK, SYNGAP1, PDLIM7, HCRTR2, OPRM1, KCNC3, SLC4A7, SCRIB, FGF20, PNPLA8, FXN, SMAD3, PTK2B, KCNF1, DPP4, CCN1, ABL2, ABI2, DPYSL2, CDK1, LIPC, TPM1, SLC22A5, TWIST1, TNF, KCNA3, TBX18, POU3F3, NR1D2, ELF3, JMJD6, EPHA4, MDC1, MAPK8IP3, PTK2, INHBA, CCDC88C, RARA, CPEB1, MCF2L, PDGFRA, LHX1, BMP7, APP, MAP3K13, HLA-DOA, AGT, RANGRF, ANXA3, NRXN1, GABRP, WNT5A, AMFR, THBS1, IDUA, SMAD1, MYO1E, ARHGEF7, KCNT1, CDC42, ATP11B, NPHS1, NR2E1, CLK2, KCNJ1, BOC, ULK1, SHISA9, CDK6, PKD2, PTEN, GNPAT, MSX2, MCOLN3, MYOCD, FGFR1, TACR3, AHI1, PPARA, ITSN1, ABCC6, KCNJ2, GRIN3A, ADORA2A, KCNA2, SLC26A7, DAND5

Column: pone.0190950.s002.csv--Unnamed_40
Genes (205): MMP13, ARHGEF11, CLU, ADCY1, TGFB3, ADAM12, KCNA5, SFN, ADAM9, ARAP1, SLC10A1, AADAC, CORO2A, FREM1, ADGRB1, NR1I3, CFL1, RXRB, LRP6, WNT7B, SNX4, FKBP15, MRGPRX1, SNTA1, KCNIP4, DSP, ATP8B1, TBC1D10A, CCR5, PTGS2, TAC1, GAS2L2, TCF7L2, TRPV2, CDH24, DDX5, ABI1, MYOD1, IQCB1, ACTA2, MYL11, ITGB1, MAPKAPK2, CDK5, PDGFRB, LAMA1, CCN1, RUNX1, PDE1B, MCOLN1, MED1, CSF1R, OPRM1, TAP1, CRP, WNK2, BMPER, TP53, COL4A2, C5, KITLG, FOXL2, ABCC11, RBCK1, WNT3A, DLG4, ACER2, PLCG1, DOCK4, IREB2, POU3F2, SYNJ1, VIL1, RBPMS, CXCL12, JAK3, SOX9, RXRA, GABRA4, FBP1, PLA2G4A, MYO18B, KCNQ5, APOF, TWIST1, TINF2, SMAD3, CSRP3, CCN4, PPARG, RGS14, GLP1R, MSTN, POU2F1, FIS1, NFIB, SYDE1, PEX13, OMA1, TIAM1, TEK, PRKAR1A, MMP14, PCDH15, LOXL2, ANO1, NRXN1, TLR3, STRADA, CAT, TGFB1, CCR7, NPPC, YWHAE, SEMA4F, AXIN2, TRPV1, SLC17A1, PAK1, MLLT11, PLEKHG5, FAP, SPOCK1, VLDLR, IQGAP1, SLC22A11, AKR1C1, STIM1, BBS9, MPZ, CACNG3, SLC12A3, ARHGAP8, DLG2, CACNA1C, ADRA2A, FGF10, APOL1, NOTCH1, CACNG2, SEMA3A, PRKCD, IRAK3, PDE1C, LFNG, MAP1B, SDC1, CD52, OSMR, KCNJ10, TRPV6, COL14A1, VCAN, PKD2, CALCA, TRPC4, CNIH3, ACVRL1, EPHA5, RASGRF1, SERPINA6, LHCGR, ATP11A, NPTN, PCDHB13, TACR1, AVPR1B, HOXA13, ENAH, MUSK, IL18, MAP3K7, MYO10, ATP6V1F, GPLD1, KCNJ5, HPSE, MYH10, CDH2, HCN4, LYN, PTK2B, RALBP1, EZR, KCNMB4, HDAC5, MYLK3, TRAPPC10, KCNA1, CNKSR3, HTR2A, SYK, SULF1, RUFY3, TGFB2, OC90, ST3GAL5, TRPM5, GUCY2C, SERPINE2, NAV2, AGRN, HYAL2, MAPKBP1, SLC26A7

Column: pone.0190950.s002.csv--Unnamed_41
Genes (204): SLC26A8, PLCD1, IL33R, GJA1, SEMA4D, PLXND1, HOXA11, RCAN1, LACRT, RDX, DOCK3, MAPKAPK2, PLPP3, GABRA4, JAK3, GLP1R, ECT2L, NFKB1, TWIST1, CLIC4, MYH6, SOHLH1, ST6GALNAC1, NTRK2, VWF, PIK3R1, DMPK, UBAP2L, ADAM23, NPC1, ACTC1, ITGB1, RFT1, KCNK16, STAT5A, NCOA3, GRIK1, SALL4, PAX8, MAMSTR, RNF31, SMAD3, ST3GAL5, SLC25A16, BARHL2, GLI3, BOC, TRPM8, WNK2, INHBA, HCK, ANXA1, OPRM1, FOXL2, AVPR1B, RAPGEF4, FZD9, BMP2, CDH1, FOXI3, SMURF1, TRIO, PATJ, KCNQ1, FSHR, EDNRA, CCN1, MYO6, CACNA2D2, CHRNA4, TTL, RBCK1, ASPH, GRIK4, KCNJ1, ARHGEF3, ATP8B2, GRIN1, CAPN3, CNGA3, ABCC6, FGD5, PTK7, NMU, THY1, PTK2B, TMEM68, ABCG1, TLR3, CER1, APOA1, ANXA3, OGDH, JMJD6, ACAN, F2, CCN2, APOC2, SNCB, FLT4, CACNG2, ATP6V1E1, HNF1A, FRZB, CHRM5, PATL1, AIF1L, PLA2G5, CCL26, SLC12A6, COL6A2, ATP4A, SHANK2, CCL3, SHANK3, ENTPD5, SNX10, APBB2, HCRT, SLC22A8, GPR55, CDHR1, GNA15, MYOCD, NUMBL, FXYD1, HLA-DOA, BTG2, MYO1C, PRKAR1A, PAK1, KCNH7, COL4A2, GJB2, CTSB, RHBDL2, NHERF1, WNT5B, TBXT, PNPT1, AKT1, CACNA1D, GPM6A, SNTB1, SLC16A8, TBC1D21, DLC1, CACNG7, TCF21, GP1BA, AIF1, SRF, SYT1, PDGFRB, PSEN1, PTPRO, DSP, SLC1A3, CARM1, PDE4A, SH2B2, ALB, COL16A1, SYNJ1, TXK, MTMR6, MED1, GATA4, EPHX2, AQP1, ARRB2, BMP3, GABRG2, PLA2G4A, HOXA13, FLT3, TRPC4, ACAT1, PPARA, KCNJ4, CXCL12, HYAL2, USP14, EFNA1, OPRD1, GRIN2A, TRIP6, CEBPB, FADD, GHRH, NKX2-3, GRIK2, NRXN1, TCERG1, ANO10, CDC42EP1, MYO7A, ESR1, FKBP15, CDK5R1, AHR, LAMB1, MUSK, TSC1

Column: pone.0190950.s002.csv--Unnamed_42
Genes (203): GNAI2, LRRC7, CD4, NOTCH1, LRFN3, GIMAP5, TIAM2, HTR2A, EDNRA, LRP2, TNKS2, PLCD1, WDR1, MMP13, BBS2, THY1, ACHE, CCL3, CSF1R, EPHA4, TACC1, NMRK2, POPDC1, SOX9, CMKLR1, ARL4C, MACF1, CLCNKB, ABCB5, CLCC1, CEP290, NOXO1, INSR, NUMBL, PKD2, MYO3A, SERPINH1, GPR6, JUP, SLC26A8, CACNA1S, MSTN, NR3C1, CLK4, PRKCD, SIX4, CXCR4, GPLD1, ADRA1A, ACTN4, SPG7, MYOCD, TOM1L1, BDKRB1, PHACTR4, ARAP3, KCND2, KCNA2, NRXN1, COL6A5, NPHS1, POU3F3, CLIC4, IL6, OBSCN, RANGRF, LIPC, TXK, HCN2, ICAM2, CAV1, HCK, BMP2, C1QTNF1, OBSL1, GSK3B, ADCY7, FOXB1, PLCG1, VEGFA, CYP1B1, INHBB, SYNCRIP, SAMHD1, GPM6A, GNA15, HDAC1, ATP7B, GPC1, HLA-DRA, GRIA4, CCL21, PTPRJ, JPH4, PTK2B, DMC1, GRIN2A, GLI3, ACVR2B, ARHGEF28, CA2, ATP6V1F, SLC22A6, MEGF10, ITGB1, MEF2C, ATP6V1C1, HES1, MAP3K11, LAMB4, HSD17B6, TNF, GABRB3, GJB2, MDFI, FSHR, TRIP6, CPE, SCARF1, GLRB, NRIP1, RANGAP1, TTYH1, GIP, TTN, CDK5, ELANE, KCNN2, SLC25A4, SMPD2, RAMP2, NEUROD2, HTRA3, STAT5A, IHH, BCL6, RB1, TWF2, CCDC88A, GFAP, SLC15A1, AXIN2, NTRK3, WT1, HOXA9, AHI1, GRM1, CHRDL2, PTPN6, MYH14, PLCB2, RYK, SPP1, SLC22A5, SLC16A5, PAK1, NR0B2, TBX3, APOB, CCKBR, NECTIN1, KCNG4, ENTPD4, DRD1, ST6GALNAC1, SALL1, MT3, CNTF, INHBA, HDDC3, MAPKAPK2, FHL2, PGM5, MYH9, DNM3, FXYD1, NTRK1, NR1H4, RXRA, MAPK14, KCNS1, DLG4, PDE1C, CCDC85C, FGFR1, PARD6A, ATP6V1B1, FGFRL1, HOXA11, LBP, SCN9A, BMAL1, CACNG2, EPHA8, PCYOX1, TNFSF11, TSC1, KCNA3, CHI3L1, ARHGEF39, HOMER2, AIF1, PDGFRB
